Source: Rummagene, which extracts columns of genes from supplementary tables. Genes are given as human symbols even where the study used another organism, and not in the table's order.

Genes (14): CCL11, CCL17, CCL2, CCL7, CX3CL1, CXCL1, CXCL10, CXCL2, CXCL5, CXCL6, IL1A, IL9, LIF, TNF
Column: 11060_2024_4672_MOESM3_ESM.pdf-7-Target

Genes (14): CCL11, CCL17, CCL2, CCL7, CX3CL1, CXCL1, CXCL10, CXCL2, CXCL5, CXCL6, CXCL8, IL9, LIF, TNF
Column: 11060_2024_4672_MOESM3_ESM.pdf-15-cytokine

Paper: PMC11147834
